Paper: PMC7117234
Source: Rummagene, which extracts columns of genes from supplementary tables. Genes are given as human symbols even where the study used another organism, and not in the table's order.

Column: main.nxml--Human-27
Caption: h post infection between uninfected and viral infected (0.1 moi) astrocytes is shown in **Table 1**  Changes of cytokine levels in culture supernatants of VEEV-infected astrocytesIL-1αIL-1βIL-2IL-3IL-4IL-5IL-6IL-9IL-10IL-12(p40)IL-12(p70)IL-13IL-17EotaxinG-CSFGM-CSFIFN-γKCMCP-1MIP-1αMIP-1βRANTESTNF-α
Genes (15): IL7, CCL5, IL9, VEGFA, IL10, CXCL10, IL17A, IL2, IL4, CCL2, IL6, IL1RN, IL15, IL5, IL13

Column: main.nxml--Mouse-23
Genes (12): IL13, IL5, CCL2, IL9, IL3, IL2, CALCA, CCL5, IL17A, IL6, IL4, IL10
